Paper: PMC9617384
Source: Rummagene, which extracts columns of genes from supplementary tables. Genes are given as human symbols even where the study used another organism, and not in the table's order.

Column: 12885_2022_10195_MOESM1_ESM.docx-1-Gene; 12885_2022_10195_MOESM1_ESM.docx-4-Gene
Caption: cohort. Samples without complete survival data or with a survival time of less than **1**  Additional file 1: Figure S1. Identify the weighted value β that meets the law of scale-free networks. Figure S2. (A) Heatmap of the expression levels of 61 SHRGs in normal and tumor tissues. (B) Protein-protein interaction (PPI) network construction. (C) The main enriched entries for these genes. Figure S3. NMF rank survey. Figure S4. The mutation rates of the top fifteen most significantly mutated genes were significantly different between the Cluster 1 and Cluster 2 subgroups. Figure S5. The prognostic model could further differentiate patients with different clinical characteristics. Figure S6. Identification of GO and KEGG enrichment between high- and low-risk scores subgroups. Figure S7. The mutation rates of the top fifteen most significantly mutated genes were significantly different between high- and low-risk scores subgroups. Figure S8. The predictive significance of the prognostic model was verified in the nomogram. Figure S9. Top 16 most important tumor-sensitive drugs. Table S1. Clinical characteristics of HCC patients involved in the study. Table S2. The sequences of the qRT-PCR primers used in this study. Table S3. Immune cells with differences in abundance between Cluster1 and Cluster 2 by the four algorithms. Table S4. Immune cells with differences in abundance between high- and low-risk score groups by the four algorithms. Table S5. 77 tumor-sensitive drugs targeting tumor cell stemness
Genes (8): ACKR5 C7 CHST4 CLEC1B CXCL6 GLP2R IL33R INMT
